Paper: PMC11239499
Gene lists read by software from the paper's tables and supplementary files (Rummagene). Names were converted to human gene symbols, whatever the organism studied; row order is not kept.

Column: fimmu-15-1424909.nxml-Table_1-Target_miRNAs
Genes (6): STAT3, PRDM1, CD274, ERBB2, ICOSLG, EGFR
